Paper: PMC7805430 (part 4 of 4)
Gene lists read by software from the paper's tables and supplementary files (Rummagene). Names were converted to human gene symbols, whatever the organism studied; row order is not kept.

Column: 13073_2020_823_MOESM3_ESM.xlsx-merged_-_severe_vs_mild-Unnamed_1
Caption: response of COVID-19 patients in a systematic approach, whole blood transcriptomes were analyzed from **3**  Additional file 3: Table S2. Differential genes
Genes (624): A3GALT2, ABCA13, ABCD2, ABLIM3, ACHE, ACSBG1, ACSM3, ACTN1, ACVR1C, ADAM19, ADAM23, ADAMTS1, ADAMTS10, ADAMTS2, ADAMTS3, ADGRA3, ADGRG3, AFDN, AFF2, AK5, ALOX12, ALOX15B, ALOX5, ALPL, AMPH, ANK1, ANKRD34B, ANKRD7, ANO2, ANPEP, AQP1, ARAP3, ARG1, ARHGAP24, ARHGAP6, ARHGEF12, ARHGEF17, ARHGEF40, ARID5A, ARK2C, ARL6, ARL8A, ARRB2, ATF7-NPFF, ATP1B2, ATP2A1, ATP2C2, ATP6V0E2, ATP9A, AXL, B3GALT2, BASP1, BBS5, BCL3, BCORL1, BEND7, BICDL2, BMX, BNC2, BOK, BPI, BTBD19, C14orf132, C1orf116, C1orf21, C8orf34, CACNA1I, CACNB2, CALHM5, CAMK4, CAMTA2, CAPN13, CASTOR2, CAVIN1, CCDC152, CCDC89, CCIN, CD160, CD163, CD163L1, CD177, CD2, CD24, CD247, CD4, CD82, CD96, CDH1, CDH6, CDHR3, CDKN2D, CEACAM6, CEACAM8, CEL, CFAP298-TCP10L, CFAP45, CHDH, CHIT1, CHST13, CIC, CKAP4, CLC, CLEC10A, CLEC18A, CLU, CNN2, CNTNAP3C, COCH, COL11A2, COL17A1, COL4A2, COL4A3, COL7A1, COLQ, COPZ2, COX6B2, CR1, CRISP3, CRTAM, CSMD1, CTDSPL, CTSG, CX3CR1, CXCL16, CYSTM1, DAAM2, DACH1, DCN, DDN, DGAT2, DHRS12, DIP2C, DOK3, DRC2, DRC7, DTHD1, DUOX2, DYSF, E2F2, ECHDC3, EDAR, EFHB, ELANE, ELF3, ELOVL4, ENPP5, ENTPD7, EOMES, EPAS1, EPHX2, ERBB2, EREG, ERG, ESF1, ETS2, F3, F5, FAM110B, FAM169A, FAM20A, FAM20C, FAM53C, FARP1, FASLG, FAT4, FAXDC2, FBLN5, FBN1, FBN2, FCAR, FCRL6, FGFBP2, FHIP1A, FKBP1B, FKBP5, FKBP9, FLOT2, FMNL1, FN1, FOLR3, FRMD4B, FSTL1, FURIN, G0S2, GABRR2, GADD45A, GALNT14, GAREM1, GAS2L1, GCNT4, GCOM1, GCSAM, GDA, GGT5, GIPC3, GJB6, GLIS2, GLUD2, GNB2, GNG8, GNGT2, GP1BA, GPA33, GPM6A, GPR171, GPR18, GPR68, GPR78, GPR84, GPSM3, GPX3, GRB10, GRIN3A, GRINA, GSN, GSTM5, GULP1, GYG1, GZMA, GZMB, GZMH, GZMM, HACD1, HAVCR1, HES1, HESX1, HIF3A, HIP1, HK3, HMGA2, HOXA10, HPGD, HRH2, HRK, HROB, HSD3B7, HTRA3, HYAL1, IFNG, IGF1R, IL17RA, IL1R1, IL1R2, IL23A, IL33R, IL4R, IL7R, INHBA, INPP4B, INSL3, INSYN2A, IQGAP3, IRS2, ITGA2B, ITGA9, ITGAM, ITGAX, ITGB3, ITGB4, JAKMIP2, KCNQ2, KDM6B, KIAA1549, KIAA1671, KIF1B, KIF3C, KIFC3, KIR2DL1, KIR2DS4, KIR3DL1, KL, KLF5, KLHL34, KLKB1, KLRB1, KLRC1, KLRC3, KLRC4, KLRC4-KLRK1, KLRD1, KLRF1, KLRG1, KMT2B, KNDC1, KREMEN1, LAMA2, LAMA5, LAMC1, LCN2, LDB2, LGALS9B, LHFPL6, LHX4, LINGO2, LMTK1, LOXL1, LPAR6, LPCAT3, LPL, LRFN1, LRP10, LRRN3, LTBP1, LTBP2, LTF, LURAP1L, MACIR, MAML3, MAOA, MAP1A, MAP2K3, MAPKAPK2, MARCHF10, MARCHF8, MAST4, MATN1, MB21D2, MBD6, MBOAT7, MED12, METTL27, MFN2, MGAM, MGRN1, MICAL1, MICU3, MIDN, MLLT1, MLXIP, MMP25, MMP8, MMP9, MPIG6B, MPL, MPO, MPP1, MRC1, MROH6, MRPS33, MSR1, MT2A, MTSS2, MUC19, MYADM, MYBL1, MYBPC3, MYH10, MYH9, MYL9, MYO16, NAALAD2, NAP1L3, NATD1, NBEAL2, NCAM1, NCKAP5L, NCOR2, NCR3, NDST2, NDUFAF4, NFASC, NFATC4, NFIC, NIBAN1, NMNAT2, NMUR1, NOG, NOS1AP, NOX4, NPTX1, NQO2, NR6A1, NRGN, NSUN7, NT5M, NXN, OLAH, OLFM4, OPLAH, OR4D1, OR52M1, OR6A2, ORM1, OSBP2, OSGEPL1, OTX1, P2RY6, P3H4, PABPC1L, PANK1, PANX2, PARVA, PBX1, PCBP3, PCDHGA1, PCDHGA7, PCDHGA9, PCOLCE2, PCSK6, PCSK9, PCYT1B, PDE2A, PDE3A, PDE9A, PDLIM7, PDZK1IP1, PEAR1, PEX11G, PFKFB2, PFKFB3, PGD, PGF, PGLYRP1, PHC2, PKD1L3, PKHD1L1, PKM, PKP2, PLAAT3, PLAU, PLB1, PLCH1, PLEKHF1, PLIN4, PLIN5, PLK3, PLPPR2, PNMA3, PNMA5, PNMA8B, PNPLA2, POR, PPARG, PPP1R3G, PRKACA, PRLR, PROCR, PRRC2A, PRSS23, PTGDR, PTGES, PTGFR, PTGS1, PTPN14, PTPRF, PTPRG, PXN, PYGL, PYHIN1, QSOX1, RAB19, RAB20, RAB3A, RAB6B, RADX, RAI2, RAPGEF3, RAPGEFL1, RASGRP4, RASL11A, RETN, RFLNB, RFX1, RFX2, RGL4, RGS1, RGS17, RHAG, RIMBP3, RIPOR3, RNF10, RNF24, RORC, RPH3A, RUFY4, S100P, S1PR5, SAMD14, SAMD3, SAMD4A, SBK1, SBNO2, SCN5A, SEMA4A, SEMA6B, SERINC2, SERPINE1, SESN2, SGPP2, SH2D1B, SH3PXD2B, SHKBP1, SHROOM4, SKI, SLC10A5, SLC11A1, SLC1A7, SLC28A3, SLC4A4, SLC4A9, SLC51A, SLC5A11, SLC5A9, SLC6A4, SLC7A5, SLC9A1, SLCO4A1, SLFN14, SMAP2, SMOX, SORBS1, SORCS3, SORT1, SPAG16, SPARC, SPATA6L, SPI1, SPOCD1, SPRED2, SPTA1, SPTBN2, SPTLC3, SPTSSB, SRCIN1, SRGAP1, SSH1, ST3GAL4, STAP2, STAT5B, STBD1, STOX2, STXBP2, SUPT3H, SYDE2, SYN2, SYNPO2, TAFA1, TAL1, TARM1, TAS2R60, TBC1D4, TBC1D8, TBX21, TBXA2R, TCN1, TDRD15, TDRD9, TEAD3, TENM1, TGFB1I1, TGFBR3, THBS1, THBS4, TIFAB, TIMP4, TLE3, TLN1, TLR3, TMC5, TMEM119, TMEM171, TMEM229B, TMEM238, TMEM253, TMEM45A, TMEM51, TMIGD3, TMTC1, TNFRSF18, TNNC2, TNS2, TP53I11, TP53INP2, TRABD2A, TRAT1, TRIB2, TRIM10, TRIM58, TRPM2, TSPAN4, TSPAN9, TTC16, TTC39B, TUBB2A, TYRO3, UBAP1, UBE2H, ULK1, UPP1, USP6, VEGFC, VIPR2, VPS9D1, VSIG1, VSIG4, WASF3, WDR86, WNT7A, WWC1, XCL1, XCL2, XCR1, XPNPEP2, ZBTB32, ZDBF2, ZDHHC19, ZNF112, ZNF117, ZNF208, ZNF229, ZNF268, ZNF285, ZNF30, ZNF311, ZNF354C, ZNF385C, ZNF467, ZNF540, ZNF578, ZNF595, ZNF600, ZNF608, ZNF727, ZYX

Column: 13073_2020_823_MOESM3_ESM.xlsx-merged_-_mild_vs_control-Unnamed_1
Caption: response of COVID-19 patients in a systematic approach, whole blood transcriptomes were analyzed from **3**  Additional file 3: Table S2. Differential genes
Genes (1152): ABCA1, ABCA13, ABCB1, ABCB4, ABHD17C, ABLIM1, ABLIM3, ABTB3, ACE, ACOT11, ACOX2, ACOXL, ACRBP, ACSL1, ACSM3, ACSS3, ACVR2B, ACVRL1, ADAM12, ADAM9, ADAMTS10, ADAMTS2, ADAMTS5, ADAT3, ADD2, ADGRA3, ADGRG3, ADGRG6, ADM, ADM2, ADORA2B, AFF3, AGRN, AGTRAP, AIM2, AJAP1, AK4, AK5, AKAP19, AKIRIN2, ALDH1A2, ALDH1L2, ALOX12, ALOX15, ALOX5AP, ALPL, ALS2CL, AMIGO1, AMPH, ANG, ANKDD1A, ANKRD2, ANKRD22, ANKRD31, ANKRD34B, ANKRD35, ANKRD9, ANLN, ANO5, ANO9, ANOS1, ANXA3, AOC1, AP3B2, AP5B1, APOBEC3A, APOL1, APOL4, APOL6, AQP9, AREG, ARG1, ARG2, ARHGAP20, ARHGAP23, ARHGAP29, ARHGAP32, ARL10, ARL17B, ARL4A, ARMC12, ASGR2, ASPG, ASPH, ASPM, ASPRV1, ASS1, ATF3, ATP2C2, ATP8A2, AUNIP, AURKB, AUTS2, AXIN2, AXL, AZI2, AZIN2, AZU1, B4GALT5, BACE2, BACH2, BAMBI, BATF, BATF2, BCAS4, BCAT1, BCL11A, BCL11B, BCL2A1, BCL3, BCL6, BHLHA15, BICDL1, BIK, BIRC5, BLK, BLVRA, BMAL2, BMX, BNIP3L, BPI, BRCA2, BST1, BST2, BTNL9, BUB1, BUB1B, C10orf105, C12orf42, C1QA, C1QB, C1QC, C1orf226, C3AR1, C5orf47, C8orf88, C9orf72, CA12, CA4, CA8, CABP4, CACNA1E, CACNA2D3, CACNB4, CACNG8, CAMP, CAPG, CAPN13, CARD16, CARD6, CASP1, CASP5, CATSPER2, CAV1, CAV2, CAVIN3, CCDC141, CCDC194, CCDC71L, CCNA1, CCNA2, CCNB1, CCNB2, CCNE2, CCR1, CCR6, CCR9, CCRL2, CD14, CD164, CD177, CD1C, CD200R1, CD22, CD274, CD55, CD63, CD8B, CDA, CDC20, CDC25A, CDC25C, CDC42EP1, CDC42EP3, CDC45, CDC6, CDCA2, CDCA3, CDCA5, CDCA8, CDHR3, CDK1, CDKN1A, CDKN2B, CDON, CDT1, CEACAM1, CEACAM19, CEACAM3, CEACAM6, CEACAM8, CEBPB, CEBPD, CENPA, CENPE, CENPM, CENPW, CEP19, CEP55, CES1, CETP, CFAP298-TCP10L, CFAP97D1, CHAC1, CHCHD6, CHEK1, CHIT1, CHMP5, CHPF, CHST8, CIMAP1B, CITED4, CKAP2L, CKAP4, CKS2, CLC, CLDN9, CLEC12A, CLEC12B, CLEC1B, CLEC2B, CLEC4D, CLEC4E, CLEC5A, CLIC4, CLIC5, CLNK, CLSPN, CLU, CLYBL, CMPK2, CMTM1, CMTM5, CNGA4, CNIH4, CNR2, COL17A1, COL4A3, COLGALT2, CPE, CPEB4, CR1, CR2, CRACD, CRIP2, CRISP3, CRISPLD2, CSMD1, CSRNP1, CST7, CTRC, CTSA, CTSD, CTSG, CTSL, CTTN, CXCL1, CXCL10, CYP19A1, CYP1A1, CYP1B1, CYSLTR2, CYSTM1, DACH1, DBN1, DCC, DCLK2, DDAH2, DDO, DDR1, DDX60, DDX60L, DEFA3, DEFA4, DEPDC1, DEPDC1B, DEPDC7, DEPP1, DERL3, DHCR24, DHRS13, DHRS9, DHX58, DKK3, DLG2, DLGAP5, DLL4, DNAH6, DNASE1L3, DOCK1, DOCK4, DOCK9, DOK3, DRAM1, DRC8, DSCC1, DTL, DUSP1, DUSP3, DYNLT1, DYNLT5, DYSF, DYTN, E2F1, E2F7, E2F8, EBF1, EDAR, EDNRB, EEF2K, EEIG1, EGF, EGFL7, EIF2AK2, ELANE, ELL2, ELOVL3, EME1, EMID1, EML6, EMP1, ENOSF1, ENPP3, EPB41, EPHA4, EPHB2, EPSTI1, ERG, ERICH3, ESAM, ESCO2, ESPL1, ESYT1, ETV7, EVI2A, EVI2B, EXO1, EXOC3L1, EXOSC4, EYS, F12, F5, FAM110B, FAM151B, FAM153A, FAM174B, FAM209B, FAM20A, FAM89A, FAM8A1, FANCA, FAP, FBLN2, FBXL5, FBXO16, FBXO39, FBXO6, FCAR, FCER1A, FCER1G, FCGBP, FCGR1A, FCGR2A, FCGR3B, FCRL1, FCRL2, FCRL3, FFAR2, FFAR3, FGD4, FGF13, FGF8, FGF9, FGFR2, FIGN, FKBP5, FKBP9, FLOT1, FLT3, FLT4, FLVCR2, FMNL3, FOLR3, FOSL1, FOXM1, FPR1, FPR2, FRMD3, FSTL3, FSTL4, FUT7, FXYD2, FXYD6, FXYD7, FZD5, G0S2, GADD45A, GADD45B, GADD45G, GALM, GALNT14, GALNT3, GAS2L1, GAS6, GBA1, GBP1, GBP3, GBP5, GBP6, GCA, GDF15, GFPT2, GGH, GHRL, GINS1, GINS2, GK, GLDC, GLDN, GMNN, GOLGA6L9, GOLGA7B, GOLGA8A, GOLGA8B, GP1BA, GP6, GP9, GPER1, GPR160, GPR27, GPR84, GPRC5C, GPRC5D, GRB10, GRIN3A, GRN, GSDMC, GSG1L, GSTM2, GTSE1, GYG1, H1-5, H1-6, H2AC11, H2AC12, H2AC13, H2AC14, H2AC15, H2AC16, H2AC18, H2AC21, H2AC4, H2AC6, H2AC8, H2BC10, H2BC11, H2BC12, H2BC13, H2BC14, H2BC15, H2BC17, H2BC18, H2BC21, H2BC3, H2BC4, H2BC5, H2BC6, H2BC7, H2BC8, H2BC9, H3-5, H3C1, H3C10, H3C11, H3C12, H3C13, H3C2, H3C3, H3C7, H3C8, H4C1, H4C11, H4C12, H4C13, H4C14, H4C4, H4C8, H4C9, HASPIN, HCAR3, HEATR9, HECW2, HELZ2, HEMGN, HERC5, HERC6, HESX1, HGF, HJURP, HK3, HLA-C, HLA-DOA, HLA-DQB2, HMCN1, HMGB2, HMGB3, HMMR, HNRNPA1L2, HP, HPDL, HPN, HRK, HSP90B1, HSPA6, HSPB1, HTRA3, ICAM5, ID3, IDI1, IFI16, IFI27, IFI30, IFI35, IFI44, IFI44L, IFI6, IFIH1, IFIT1, IFIT2, IFIT3, IFIT5, IFITM1, IFITM10, IFITM2, IFITM3, IFNGR1, IFT172, IGF1, IGF2BP3, IGFBP2, IGFBP7, IGSF9B, IHO1, IL10, IL11RA, IL18R1, IL18RAP, IL19, IL1B, IL1R2, IL1RN, IL23A, IL23R, IL27, IL5RA, INHBA, INHBB, INSC, INSL3, INSYN2B, IQGAP3, IRAK3, IRF2BPL, IRF7, ISG15, ITGA2B, ITGA7, ITGA8, ITGAM, ITM2C, JAK2, JCHAIN, JDP2, JUN, JUNB, JUP, KCND1, KCNE1, KCNG2, KCNJ15, KCNJ2, KCNN3, KCTD14, KIAA1958, KIF11, KIF20A, KIF23, KIF2C, KIF4A, KIF5C, KIFC1, KIT, KL, KLF14, KLF5, KLHDC7B, KLHDC8B, KLHL2, KLHL3, KLLN, KLRB1, KNDC1, KNL1, KPTN, KREMEN1, KY, LAMP3, LAP3, LCN2, LDHA, LEF1, LGALS1, LGALS3BP, LGALSL, LHFPL2, LHX4, LILRA5, LILRA6, LILRB3, LILRB4, LIMK2, LIN7A, LIPH, LMLN, LMNB1, LOC102723475, LONRF3, LRFN1, LRG1, LRRN1, LRRN3, LTB4R, LTBR, LTF, LTK, LY6E, LY6G6C, LY9, LY96, LYNX1, LYVE1, LZTS3, M1AP, MAFB, MAFG, MAN1C1, MANSC1, MAOA, MAOB, MAP1LC3B2, MAP2K6, MAPK14, MARCKS, MARCO, MCC, MCEMP1, MCF2L, MCF2L2, MCM10, MCTP1, MED12L, MELK, MERTK, METTL9, MGAM, MGAM2, MGST1, MILR1, MISP3, MIXL1, MKI67, MKNK1, MMP19, MMP8, MMP9, MMRN1, MND1, MPIG6B, MPO, MPPED2, MPZ, MRC1, MS4A2, MS4A4A, MSRB1, MSRB2, MSRB3, MT1E, MT2A, MTARC1, MTF1, MTHFD2, MX1, MX2, MXD3, MXRA8, MYBL2, MYBPC3, MYDGF, MYH10, MYL9, MYO10, MZB1, N4BP3, NAIP, NAMPT, NBN, NCAPG, NDC80, NDUFB3, NECAB1, NECTIN2, NEK2, NELL2, NEXN, NFIL3, NFKBIA, NIBAN2, NIBAN3, NLRC4, NMNAT2, NMT2, NOD2, NOG, NOL3, NOPCHAP1, NOS1AP, NPAS2, NPR2, NR2E1, NR3C2, NRCAM, NRGN, NRN1, NRXN1, NSG2, NSUN7, NT5C3A, NT5DC2, NT5DC4, NT5E, NTNG2, NTSR1, NUF2, OAS1, OAS2, OAS3, OASL, OBSCN, OIP5, OLAH, OLFM2, OLFM4, OLR1, OMG, OOSP3, OPLAH, OPRL1, OR2B6, OR52B4, OR52I1, OR6A2, ORC1, OSBPL10, OSCAR, OSM, OTOF, P2RX1, P2RY10, PADI4, PAPPA2, PAQR8, PARP10, PARP9, PASK, PAX3, PAX5, PBK, PCOLCE2, PCYT1B, PDCD1LG2, PDE7B, PDGFA, PDZD2, PDZK1IP1, PEAK3, PEAR1, PF4, PFKFB2, PFKFB3, PGD, PGLYRP1, PGRMC1, PHLDA3, PID1, PIK3AP1, PIM3, PJVK, PKMYT1, PLAAT2, PLAU, PLBD1, PLCG1, PLD4, PLEKHH2, PLIN3, PLLP, PLP2, PLPP3, PLSCR1, PLSCR2, PLVAP, PLXDC1, PLXNB3, PML, PMP22, PNMA3, PNPLA1, POLQ, POPDC1, PPARG, PPP1R3B, PPP1R3D, PPP4R2, PRAM1, PRDX4, PROK2, PRR16, PRR4, PRRG4, PRRT4, PRSS27, PRSS33, PRTN3, PRUNE2, PSTPIP2, PTCRA, PTEN, PTGDR2, PTGFR, PTGR1, PTK6, PTPN13, PTPRK, PTPRU, PTTG1, PTX3, PYCR1, QPCT, RAB19, RAB20, RAB32, RAB33B, RASGRF2, RCAN3, RECQL4, RETN, RGL1, RGL4, RGS18, RHOBTB1, RIGI, RMI2, RNASE1, RNASE2, RNASE3, ROBO3, RORC, RPH3A, RRM2, RSAD2, RSPH9, RTN1, RTP4, RUFY4, S100A11, S100A12, S100A8, S100A9, S1PR3, SACK1F, SAMD15, SAMD9, SAMD9L, SAMSN1, SAP30, SAPCD2, SARDH, SAT1, SATB2, SCARF1, SCART1, SCN1B, SCN9A, SCO2, SCRG1, SDC1, SDCBP2, SDF2L1, SDK2, SECTM1, SELL, SELP, SEMA3B, SEMA6A, SEPTIN4, SERINC2, SERPINA1, SERPINB1, SERPINB10, SERPINB2, SERPINE1, SERPING1, SEZ6, SEZ6L, SGO2, SH3GLB1, SH3PXD2B, SH3TC2, SHCBP1, SHISA4, SHISA5, SHROOM4, SIGLEC1, SIGLEC14, SIGLEC16, SIGLEC5, SIGLEC6, SIGLEC8, SIPA1L2, SIRPD, SKA1, SKAP1, SKAP2, SLA, SLC12A8, SLC16A10, SLC16A3, SLC18A1, SLC1A3, SLC22A4, SLC26A8, SLC28A3, SLC29A1, SLC29A2, SLC2A3, SLC2A5, SLC30A1, SLC37A3, SLC38A11, SLC45A3, SLC49A3, SLC4A9, SLC51A, SLC5A9, SLC68A1, SLC7A11, SLC7A6, SLC7A8, SLC9A4, SLCO4A1, SLFN12, SLITRK4, SLPI, SMARCD3, SMIM10L2A, SMIM3, SMPD3, SMYD3, SNED1, SNURF, SNX16, SNX22, SOCS1, SOCS3, SOFU1, SORCS2, SPARC, SPATA1, SPATC1, SPATS2L, SPC24, SPC25, SPEG, SPHK1, SPI1, SPNS3, SPON1, SQOR, SRGAP1, SRGAP3, SRGN, ST14, ST3GAL3, ST8SIA1, STAB1, STAC3, STARD9, STAT1, STAT2, STEAP4, STMN3, STRADB, STXBP1, SUCNR1, SULT1A1, SUSD4, SYN2, SYNE2, SYNPO, SYT17, TACSTD2, TAFA1, TAMM41, TAP1, TARM1, TBC1D8, TCF7, TCN1, TCN2, TCTN1, TDRD12, TDRD7, TDRD9, TEDC2, TGFA, TGFB1, THBS4, TICRR, TIFA, TIMM10, TIPE3, TK1, TLR1, TLR2, TLR4, TLR5, TMC4, TMEM119, TMEM123, TMEM140, TMEM150B, TMEM170B, TMEM255A, TMEM40, TMEM8B, TMEM92, TMIE, TMT1B, TMTC1, TNFAIP6, TNFRSF17, TNFSF10, TNFSF13B, TNFSF15, TNNT1, TNNT3, TNR, TOM1, TOMM40L, TOP2A, TOR1B, TOR4A, TP53I3, TP73, TPPP, TPST1, TPX2, TRABD2A, TRAF1, TREML1, TRIB1, TRIM22, TRIM25, TRIM6, TRIM69, TRIM7, TRIM71, TRIP13, TRMT9B, TSPEAR, TTC24, TTC9, TTK, TTN, TUBB2A, TUFT1, TXN, TXNDC5, TXNRD3, TYMP, TYMS, UBASH3A, UBE2C, UBE2J1, UBE2L6, UBQLNL, UCHL1, UGCG, UHRF1, UNC45B, UPB1, UPP1, USB1, USP18, USP53, VAMP5, VEPH1, VNN1, VNN2, VSIG1, VSIG10L, VWA7, WASF1, WDR27, WNT10B, WNT11, WNT7A, WSB1, XAF1, XBP1, XKR3, ZBP1, ZCCHC18, ZCCHC2, ZDHHC11B, ZDHHC19, ZFP36, ZMAT4, ZNF117, ZNF135, ZNF222, ZNF229, ZNF230, ZNF396, ZNF429, ZNF438, ZNF608, ZNF662, ZNF684, ZNF827, ZWINT
